Gene lists read by software from the paper's tables and supplementary files (Rummagene). Names were converted to human gene symbols, whatever the organism studied; row order is not kept.

Genes (33): AIM2, CASP1, CASP3, CASP4, CASP5, CASP6, CASP8, CASP9, ELANE, GPX4, GSDMA, GSDMB, GSDMC, GSDMD, GSDME, IL18, IL1B, IL6, NLRC4, NLRP1, NLRP2, NLRP3, NLRP6, NLRP7, NOD1, NOD2, PJVK, PLCG1, PRKACA, PYCARD, SCAF11, TIRAP, TNF
Column: mmc2.xlsx-Sheet1-Table_S2
Caption: Multimedia component 2

Genes (45): AIM2, BAK1, BAX, CASP1, CASP3, CASP4, CASP6, CASP8, CHMP2A, CHMP2B, CHMP3, CHMP4A, CHMP4B, CHMP4C, CHMP6, CHMP7, CYCS, GPX4, GSDMB, GSDMC, GSDMD, GSDME, GZMA, GZMB, HMGB1, IL18, IL1B, IL6, IRF1, IRF2, NLRC4, NLRP1, NLRP2, NLRP3, NLRP6, NOD1, NOD2, PJVK, PLCG1, PRKACA, PYCARD, SCAF11, TIRAP, TNF, TP53
Column: mmc4.xlsx-Sheet1-Table_S4
Caption: Multimedia component 4

Genes (27): BAK1, BAX, CASP1, CASP3, CASP4, CASP5, CHMP2A, CHMP2B, CHMP3, CHMP4A, CHMP4B, CHMP4C, CHMP6, CHMP7, CYCS, ELANE, GSDMD, GSDME, GZMB, HMGB1, IL18, IL1A, IL1B, IRF1, IRF2, TP53, TP63
Column: mmc1.xlsx-Sheet1-Table_S1
Caption: Multimedia component 1

Genes (52): AIM2, BAK1, BAX, CASP1, CASP3, CASP4, CASP5, CASP6, CASP8, CASP9, CHMP2A, CHMP2B, CHMP3, CHMP4A, CHMP4B, CHMP4C, CHMP6, CHMP7, CYCS, ELANE, GPX4, GSDMA, GSDMB, GSDMC, GSDMD, GSDME, GZMA, GZMB, HMGB1, IL18, IL1A, IL1B, IL6, IRF1, IRF2, NLRC4, NLRP1, NLRP2, NLRP3, NLRP6, NLRP7, NOD1, NOD2, PJVK, PLCG1, PRKACA, PYCARD, SCAF11, TIRAP, TNF, TP53, TP63
Column: mmc3.xlsx-Sheet1-Table_S3
Caption: Multimedia component 3

Paper: PMC9684700
